Paper: PMC5787041
Gene lists read by software from the paper's tables and supplementary files (Rummagene). Names were converted to human gene symbols, whatever the organism studied; row order is not kept.

Column: v1.xml-Table_2-Gene_symbol
Genes (41): AEBP1, ARL4C, CAMK2N1, CEMIP, CLEC11A, COL12A1, COL1A1, COL1A2, COL3A1, COL5A2, COL6A1, COL6A3, COXFA4L2, EME1, EMILIN1, FSCN1, G0S2, H2AC13, H2AC8, H3C10, H3C2, H3C4, H3C7, H3C8, H4C6, HMOX1, LGALS1, LOXL2, MAFB, MARCKSL1, MMP9, PLAU, PLIN4, POSTN, PXDN, SERPINE1, SERPINH1, SLC16A3, TGFBI, VEGFA, ZNF469
